Paper: PMC9105413
Gene lists read by software from the paper's tables and supplementary files (Rummagene). Names were converted to human gene symbols, whatever the organism studied; row order is not kept.

Column: polymers-14-01817.nxml--Gene_Accession
Genes (5): COL1A1, COL3A1, ELN, MMP3, PPIA
